Source: Rummagene, which extracts columns of genes from supplementary tables. Genes are given as human symbols even where the study used another organism, and not in the table's order.

Genes (20): CDK8 CDK15 CDK18 CDK20 CDK9 CDK19 CDK5 CDK7 CDK10 CDK11A CDK16 CDK4 CDK2 CDK11B CDK12 CDK3 CDK13 CDK1 CDK17 CDK6
Column: ijms-19-03219.nxml--CDK_Subfamily
Caption: According to the classification of Malumbres et al. [37], there are 21 CDKs (see **Table 1**)  Cyclin-Dependent Kinases with corresponding cyclins and their main functionCDK1cell division protein kinase 2Cdkn3, Cell division protein kinase 3CDK4CR2 protein kinase, CRK2, Serine/threonine-protein kinase PLSTIRECDK5CDK7CDK8CDC2L6, CDC2-related protein kinase 6, CDK11CDK9CDK10CDK12CDC2L, CDC2L5, CDC2-related protein kinase 5, cell division cycle 2-like 5, cell division protein kinase 13CDK11ACDC2L1, CDK11-p110, CDK11-p46, CDK11-p58, cell division cycle 2-like protein kinase 1, cell division protein kinase 11, PITSLRE serine/threonine-protein kinase CDC2L1, PITSLRE serine/threonine-protein kinase CDC2L1CDK11-p110CDK14ALS2CR7, PFTAIRE protein kinase 2, PFTAIRE2, Cell division protein kinase 15, frizzled family receptor 7cell division protein kinase 16, CRK5, PCTAIRE protein kinase 1, PCTAIRE1PCTAIRE protein kinase 2, PCTAIRE2cell division protein kinase 18, PCTAIRE protein kinase 3, PCTAIRE3CDK20

Genes (11): CDK1 CDK7 CDK20 CDK4 CDK12 CDK14 CDK9 CDK5 CDK8 CDK11A CDK10
Column: ijms-19-03219.nxml--Name

Paper: PMC6214075
